Paper: PMC9177339
Gene lists read by software from the paper's tables and supplementary files (Rummagene). Names were converted to human gene symbols, whatever the organism studied; row order is not kept.

Column: 4944758.f1.docx-0-Genes
Caption: Supplementary Table 1: 33 pyroptosis-related genes obtained from a previous study  Click here for additional data file
Genes (33): AIM2 CASP1 CASP3 CASP4 CASP5 CASP6 CASP8 CASP9 ELANE GPX4 GSDMA GSDMB GSDMC GSDMD GSDME IL18 IL1B IL6 NLRC4 NLRP1 NLRP2 NLRP3 NLRP6 NLRP7 NOD1 NOD2 PJVK PLCG1 PRKACA PYCARD SCAF11 TIRAP TNF
